Paper: PMC6109140
Gene lists read by software from the paper's tables and supplementary files (Rummagene). Names were converted to human gene symbols, whatever the organism studied; row order is not kept.

Column: 41398_2018_221_MOESM1_ESM.docx-2-Supplementary_Table_3_SNPs_included_in_GRSs_4
Caption: Reporting Items for Systematic Reviews and Meta-Analyses (PRISMA) statement for reporting systematic reviews and meta-analyses**1**  Supplementary Information: Alzheimer’s genetic risk score systematic review
Genes (46): ABCA7 ADGRF4 APOE ATP2C2 BIN1 CASS4 CD2AP CD33 CDC42BPA CELF1 CHRNA2 CLU CNTNAP2 COMT CPE CR1 DAB1 DSG2 EPHA1 FERMT2 HFE HLA-DQB1 HLA-DRB5 HS3ST1 INPP5D KIAA0319 MEF2C MOBP MS4A4A MS4A6A NECTIN2 NME8 PICALM PTK2B RIT2 SLC24A4 SLC6A4 SORL1 SPI1 TMEM175 TMEM259 TPD52 TPH1 TREM2 TRIP4 ZCWPW1
